Paper: PMC12287453 (part 3 of 3)
Source: Rummagene, which extracts columns of genes from supplementary tables. Genes are given as human symbols even where the study used another organism, and not in the table's order.

Column: 42003_2025_8407_MOESM3_ESM.xlsx-SData_2-Unnamed_6
Genes (485): ABCC5 ACAP1 ACP6 ACSL1 ACTB ACTG1 ADAM19 ADD3 ADGRE1 AGFG1 ALDOA ALOX5 ALOX5AP ALPL ANAPC15 ANKRD34B ANKRD55 ANP32A ANPEP ANXA1 ANXA11 ANXA3 AP1S2 APLP2 APMAP ARAP2 ARG1 ARHGDIB ARID3A ARL6IP6 ARPC1B ARPC2 ARPC3 ARPC5 ATM ATP11B ATP2C2 ATP5F1E ATP5MJ ATP6V0C ATP6V0D1 ATP9A BBLN BCL2A1 BEND7 BIK BLOC1S1 BMX BNIP2 BRI3 BST1 C11orf21 C19orf38 C1GALT1 C1orf162 CA4 CAB39 CALM1 CAMKK2 CAP1 CAPG CAPN1 CAPNS1 CAPZB CARD6 CARS2 CCND3 CCPG1 CD177 CD44 CD55 CD63 CDA CDC42EP3 CDK14 CDK5R1 CDKN2D CEBPA CEBPZOS CFL1 CHCHD7 CHMP4B CHPT1 CHST2 CITED4 CKAP4 CKLF CLC CLEC4D CLEC4E CLIC1 CLINT1 CLIP1 CMTM2 CNIH4 CNN2 COLGALT1 CORO1A COX7A2 COXFA4 CR1 CRISP3 CRISPLD2 CSGALNACT2 CST7 CSTA CSTB CTDSP1 CTSD CTSH CTSS CYBA CYBB CYFIP2 CYP4F3 CYSTM1 DAPK2 DBNL DCAF10 DDAH2 DEGS1 DGKD DHRS7 DHRS9 DNAJC4 DYSF ECHDC3 EHD1 EIF4E3 EIF4G2 ELOB EMB EMP3 ENO1 ERH ERICH1 EXOSC4 F5 FADD FAM107B FAM217B FAR1 FBXW2 FCER1G FCN1 FCRL1 FERMT3 FHIP1B FKBP1A FKBP5 FLOT2 FOLR3 FUT7 G6PD GADD45A GAPDH GAPT GCA GCLM GCNT1 GJB6 GLCCI1 GLIPR1 GLIPR2 GLTP GMFG GNAS GNG2 GNG5 GPAA1 GPAT3 GPR141 GPR160 GPR27 GPR84 GRINA GRK6 GRN GSR GYG1 H2AC19 H2AC6 H2BC12 H2BC21 H6PD HACD4 HCST HEBP2 HGF HHEX HIP1 HIPK2 HK2 HK3 HMGB2 HOMER3 HP HPD HPGD HSDL2 HSPA1A HTATIP2 IL17RA IL18RAP IL1R2 IL4R IMPDH1 IRS2 ITGA6 ITGAM ITGB2 JAK2 JPT1 KCNAB2 KIF1B KIF21B KIF3C KL KLF6 LAMTOR1 LAMTOR4 LAMTOR5 LBR LCP1 LDHA LGALS1 LILRA5 LILRA6 LIMD2 LMTK2 LRPAP1 LRRC4 LRRN1 LSM6 LSP1 LTB4R MACIR MACROH2A1 MANSC1 MAP2K6 MAP4K4 MAPK14 MAPRE1 MBD2 MBOAT1 MCEMP1 ME2 MEGF9 METTL9 MFN2 MGAM MIIP MMADHC MME MMP25 MMP8 MMP9 MOSPD3 MPP1 MS4A6A MSL3 MSRA MSRB1 MSRB2 MTARC1 MYH9 MYL12A MYL12B MYL6 MYO5A NATD1 NCF1 NCF4 NDST1 NDUFA1 NDUFB3 NDUFB9 NLRP12 NLRX1 NOL7 NQO2 NRN1 NXPE3 OAT OAZ1 OPLAH ORAI2 ORM1 ORM2 OSBPL9 OSCAR OSTF1 OXER1 P2RX1 PADI4 PARP16 PCMT1 PCSK9 PDK3 PDXK PECR PFKFB2 PFKFB3 PFN1 PGAM1 PGD PGK1 PGLYRP1 PGLYRP2 PGM1 PGM2 PGS1 PHACTR2 PKM PLAC8 PLBD1 PLCB2 PLEC PLOD1 PLP2 PNPLA1 PNPLA2 POLR2L POR PPDPF PPM1M PPP1CA PPP2R5A PPP4R2 PRAM1 PRDM5 PRDX5 PRKAR2A PRKCD PRNP PROK2 PSAP PSTPIP2 PTPN22 PTPRN2 PXK PYCARD PYGL QPCT QSOX1 RAB18 RAB27A RAB32 RABAC1 RAC2 RASAL3 RBL2 RBM38 RBP7 RCSD1 REEP5 RFLNB RGL4 RGS14 RGS19 RHOA RNF10 RNF7 ROGDI ROMO1 ROPN1L RSBN1 RSU1 RTF1 RTN3 S100A11 S100A12 S100A4 S100A6 S100A8 S100A9 S100P S1PR4 SAMSN1 SAP30 SCCPDH SDHAF3 SEC61G SEC62 SEL1L3 SELL SERF2 SERINC2 SERINC3 SERPINB1 SERPINB10 SERPINB8 SFXN1 SFXN5 SH3BGRL3 SH3BP5L SH3RF3 SIGLEC5 SIRT5 SLC25A24 SLC25A40 SLC26A6 SLC2A3 SLC37A3 SLC40A1 SLC71A2 SLCO4C1 SMPDL3A SNX3 SPTBN1 SRI SRP14 SRPK1 SRSF9 STK17B STK38 STOM STX10 STXBP2 SUB1 SUCLG1 SULT1A1 SUSD3 SVIP SYNE1 SYTL1 SYTL3 TALDO1 TANC2 TDRD9 TENM1 TESC TFDP1 TFF3 TGFB1 TIMP1 TKT TM6SF1 TMEM120A TMEM170B TMEM38A TMEM91 TMSB4X TMX4 TNPO3 TOB1 TOLLIP TP53I11 TP53I3 TPI1 TPM3 TRAPPC1 TRIOBP TRIQK TRPM2 TRPS1 TSPO TUBA4A TXN UBE2F UBL5 UBN1 UPP1 USP10 VAPA VBP1 VCL VIM VNN1 VNN2 VSTM1 VWA8 WIPI1 WSB1 YWHAB YWHAZ ZDHHC19 ZDHHC3 ZNF106 ZNF281 ZNF282 ZNF354A ZNF467 ZNF787 ZYX

Column: 42003_2025_8407_MOESM3_ESM.xlsx-SData_2-Unnamed_7
Genes (483): ABCA13 ACTB ACTG1 ADAM15 ADISSP ADSS2 AFF2 AGL AGPS AHCY AK2 ALDH2 ALDH3A2 ALDH3B1 AMPD3 ANKRD18A ANKRD28 ANKRD36 ANKRD36C ANLN ANO10 ANP32B ANP32E ANXA1 ANXA3 ANXA4 ANXA6 AP3S1 APMAP APP APPL1 ARFGEF1 ARG1 ARHGAP11A ARHGAP11B ARHGAP24 ARMH1 ASPM ATAD2 ATAD5 ATF4 ATP2C2 ATP8A1 ATP8B4 AURKB AZU1 B4GALT5 BARD1 BCAP29 BCL2L15 BDP1 BEX1 BIRC5 BLM BPI BRCA2 BRI3BP BRIP1 BUB1B C21orf58 CALM1 CAMP CANX CAPG CAT CBX5 CCDC125 CCDC14 CCDC85B CCDC88A CCNA2 CCND2 CCNE2 CD101 CD200R1 CD24 CD59 CD63 CDCA5 CDCA7L CDK1 CDK6 CDT1 CEACAM1 CEACAM6 CEACAM8 CEBPE CENPE CENPF CENPK CENPU CENPW CEP55 CERS6 CFL1 CHD1L CHI3L1 CHIT1 CIT CITED2 CITED4 CKAP2 CKAP2L CLC CLEC11A CLEC12A CLEC5A CLINT1 CLSPN CLTCL1 COL17A1 CORO2A COX4I1 COX7A2L COXFA4 CPNE2 CPNE3 CRISP3 CRLS1 CS CTDSPL CYBB CYYR1 DACH1 DEFA1 DEFA1B DEFA3 DEFA4 DEFA5 DENND2C DGKG DHFR DIAPH2 DIAPH3 DIP2A DIS3L DLGAP5 DNAJC13 DNM1L DNMT1 DOC2B DOP1B DTL DUT DYNC1I2 DYNLT5 DZIP1L E2F1 E2F2 E2F8 EBP EEF1A1 EIF2AK4 EIF3E EIF4B ELANE EMB ENO1 ENPP4 ENY2 ERG ERLIN1 ERP29 ESCO2 ETHE1 EZH2 FAM107B FAM47E-STBD1 FANCI FAR2 FBN1 FBXO5 FBXO9 FCN1 FEN1 FIGN FOXM1 FSTL3 FUT4 GABBR1 GADD45A GAPDH GBE1 GCNT1 GFI1 GFOD1 GGTA1 GPD2 GPI GRN GSN GSTP1 GTSE1 GYG1 GYS1 H1-0 H1-10 H1-3 H1-4 H2AX H2AZ2 H4C3 H6PD HDGF HELLS HEXA HIPK2 HJURP HMGB1 HMGB2 HMGB3 HMGN1 HMGN2 HNRNPA1 HNRNPA2B1 HNRNPA3 HNRNPAB HNRNPD HNRNPH1 HP HP1BP3 HPR HSD17B12 HSP90AA1 HSP90B1 HTRA3 ICA1 IKZF1 ILF3 INHBA INSR IRF2BP2 ITGA9 KBTBD11 KBTBD6 KIF11 KIF15 KIF23 KIF2C KIF4A KIFC1 KLF5 KNL1 LAIR1 LCN2 LDHA LGALS12 LGALS3 LNPK LTA4H LTF LYZ MACROH2A1 MCEMP1 MCM2 MCM3 MCM4 MCM6 MCM7 MCM8 MCU METAP2 MGAT4A MGST1 MIS18BP1 MKI67 MLC1 MMP8 MMS22L MPHOSPH9 MPO MROH6 MRPL51 MS4A3 MSRB3 MT-ATP6 MT-ATP8 MT-CO1 MT-CO2 MT-CO3 MT-CYB MT-ND1 MT-ND2 MT-ND3 MT-ND4 MT-ND4L MT-ND5 MT-ND6 MTDH MYB MYBL2 MYL6 MZT2A MZT2B N4BP2 NCAPD2 NCAPG NCAPG2 NDUFB2 NDUFS5 NFATC2IP NHLRC3 NIT2 NKG7 NKTR NLRC4 NRIP1 NSD2 NSUN5 NUCB2 NUCKS1 NUCLEOLIN NUSAP1 OLFM4 OLR1 ORC6 OTULINL P4HB PABPC1 PADI4 PAG1 PAXBP1 PCLAF PCNA PCOLCE2 PDE4D PDHA1 PDIK1L PDXDC1 PFKFB2 PFN1 PGD PGLYRP1 PHACTR2 PIWIL4 PKM PKP2 PKP4 PLAC8 PLBD1 PLD1 PLK4 PNN PNP POGK POLE POLQ PPIA PRAM1 PRC1 PRKAA1 PRPSAP1 PRRT4 PSMB7 PTDSS1 PTMA PTPN22 PTPN7 PTTG1 PTX3 QSOX1 RAB13 RAB27A RAB31 RAB44 RACK1 RAD51AP1 RAD51D RBBP7 RBM17 RBMX RCC2 RETN RFLNB RGCC RGL4 RIF1 RLIG1 RNASE2 RNASE3 RNASEH2B RNASEH2C RNF217 ROGDI RRM1 RRM2 S100A8 SCD SCP2 SCPEP1 SEC63 SEM1 SERPINB1 SERPINB10 SFPQ SFXN1 SGO1 SGO2 SKA1 SKA2 SLC12A2 SLC1A4 SLC22A16 SLC27A2 SLC28A3 SLC2A5 SLC36A4 SLC39A11 SLC44A1 SLC75A1 SLFN13 SMC2 SMC4 SORT1 SPC24 SPC25 SPINT2 SPN SPTBN1 SRSF10 STMN1 STOM STOX2 STT3B SUCNR1 SUCO SUSD3 SVIP SYNE1 SYNGR1 TACSTD2 TCF19 TCN1 TENT5A TESC TEX2 TFDP2 TIMELESS TK1 TLCD4 TMEM106C TMEM63A TMEM87A TMPO TMSB4X TMT1A TNFAIP8 TOP2A TPP1 TPT1 TPX2 TRA2B TRAPPC6A TRMT6 TSN TSPAN2 TSPO TTC14 TTK TUBA1B TUBB TYMS UGCG UGP2 UHRF1 UQCRFS1 UQCRH VAMP8 VAT1 VIM VPS13A VPS54 VRK1 VSTM1 WDR76 WEE1 YBX1 YWHAH ZNF207 ZNF280D ZNF367 ZNF770 ZWINT

Column: 42003_2025_8407_MOESM3_ESM.xlsx-SData_2-Unnamed_8
Genes (454): ABHD14B ABLIM1 ACAA2 ACP1 ADAM29 AHNAK AMZ1 ANP32B ANTKMT ANXA2 ANXA6 APEX1 APOBEC3C APRT ARHGEF3 ARL4C ASPSCR1 ATP5F1A ATP5F1B ATP5F1D ATP5IF1 ATP5MC1 ATP5MC2 ATP5MC3 ATP5PB ATP5PO AUTS2 BANK1 BCL11B BCL2 BCL7A BEND5 BHLHE40 BIN1 BIRC3 BLMH BTF3 BUB3 C12orf57 C12orf75 C1QBP C1orf21 C8orf33 CALM1 CALR CANX CAPN2 CARD11 CBLB CCDC88C CCL4 CCL5 CCND2 CCR7 CCT2 CCT3 CCT6A CD160 CD2 CD226 CD244 CD247 CD3D CD3E CD3G CD4 CD40 CD48 CD5 CD52 CD6 CD69 CD7 CD74 CD79A CD79B CD81 CD84 CD8A CD8B CD96 CDC25B CEP20 CEP78 CFAP97 CLEC2D CMC1 CMKLR1 CMPK1 CNOT12 CNOT6L COMMD6 COMT COX4I1 COX6C COX7C COXFA4 CRIP1 CTSG CTSW CUTA CX3CR1 CXXC5 CYB5A DARS1 DDB1 DDX18 DDX24 DENND11 DIPK1A DNAJC10 DNMT1 DNPEP DOCK10 DOK2 DPF1 DPF3 DPP7 DUSP2 DYNLL1 DYRK2 ECH1 ECI2 EDF1 EEF1A1 EEF1B2 EEF1D EEF2 EID1 EIF3A EIF3B EIF3CL EIF3E EIF3F EIF3G EIF3H EIF3K EIF3L EIF3M EIF4A2 EIF4B EIF5B ELANE ELK4 ENTR1 EOMES EPRS1 ESYT1 ESYT2 ETS1 EVL EXOSC8 EZR F2R FAU FBL FCER2 FCRL6 FGFBP2 FLNA FXYD5 FYN G3BP1 GATA3 GATD3 GIMAP1 GIMAP5 GIMAP7 GLOD4 GNLY GNPTAB GPRIN3 GSPT1 GSTP1 GTF3A GZMA GZMB GZMH GZMK H1-10 H1-3 HCST HINT1 HLA-DOA HLA-DPA1 HLA-DPB1 HLA-DQA1 HLA-DQA2 HLA-DQB1 HLA-DRA HLA-DRB1 HLA-DRB5 HMGN1 HNRNPA1 HNRNPDL HNRNPH1 HNRNPR HOPX HSP90AA1 HSP90AB1 HSP90B1 HSPA8 HSPH1 HTR2B IARS1 IBTK ICAM2 IGFBP7 IGLL1 IKZF3 IL10RA IL27RA IL2RB IL32 IL7R ILF3 ILRUN IMP3 ITGA4 ITGB1 ITGB7 ITK ITM2A KARS1 KLF12 KLRB1 KLRD1 KLRF1 KLRG1 KLRK1 KMT2A KRI1 LARS1 LBH LCK LDHB LEF1 LMAN1 LPAR4 LPXN LSM7 M6PR MACF1 MAP4K1 MATK MDFIC METAP2 MGST3 MICAL3 MLLT6 MPO MRM1 MRPS18B MS4A1 MT-CO1 MT-CO2 MT-CYB MT-ND3 MT-ND5 MTDH MTR MTSS1 MYBL1 MYOM2 NACA NAE1 NAP1L1 NCOR2 NCR3 NDUFB2 NFATC2 NIFK NKG7 NMUR1 NOP53 NOP56 NOP58 NPM1 NSA2 NUCKS1 NUCLEOLIN NUDT10 NUP210 OCIAD2 OPTN ORMDL3 PA2G4 PABPC1 PARP1 PDIA3 PDIA6 PDZD4 PEBP1 PFDN5 PIK3R1 PIP4K2A PLAAT3 PLAAT4 PLEKHA1 PLPP5 PNOC PPA1 PPIA PPP1R16B PPP3CC PRDX1 PRF1 PRKACB PRKCH PRKCQ PRKD1 PROM1 PRSS23 PRSS57 PRTN3 PTCH1 PTGER2 PTMA PTPN4 PTPRO PYHIN1 RACK1 RAD23A RAD50 RAN RASA3 RASGRP1 RASSF1 RBM3 RBMX RCAN3 REX1BD RFTN1 RNH1 RORA RRP15 RSL1D1 RUNX3 RWDD1 S1PR5 SAMD3 SCG2 SDK2 SEM1 SERBP1 SERP2 SET SH2D1A SH2D1B SH2D2A SHLD2 SIDT1 SIGIRR SKAP1 SKIC3 SLAMF6 SLAMF7 SLC25A39 SLC25A4 SLC25A5 SLC38A1 SLC38A11 SLC45A1 SLC66A3 SLFN12L SLFN5 SMDT1 SNRPD1 SNRPD2 SNRPF SNX5 SOD1 SPN SPOCK2 SPON2 SPTAN1 SRP72 SSBP1 SSBP3 SSR4 SSRP1 ST13 ST6GAL1 STARD7 STING1 SUMF2 SUSD5 SYNCRIP SYNE2 SYT17 SYTL2 TASOR TBX21 TC2N TCF7 TCL1A TEKT4 TENT5C TFDP2 TGFBR3 TIGIT TLE5 TMC8 TMED10 TMED3 TMEM156 TMEM245 TMIGD2 TMOD4 TMPO TMSB10 TOMM7 TPP2 TPT1 TRAF5 TRAM1 TRIB2 TRIM44 TSEN54 TTC3 TTC39C TULP4 TXK UBA52 UBB UBE2G2 UBE3A UCP2 UFC1 UHMK1 UQCRH URI1 UROS USP28 VAMP8 VARS1 VDAC1 WDR43 XBP1 XCL2 YARS1 YBX1 YWHAQ ZAP70 ZBTB38 ZCCHC12 ZFP36L2 ZMYND11 ZNF22 ZNF485 ZNF600 ZNF683 ZNF704 ZZZ3

Column: 42003_2025_8407_MOESM3_ESM.xlsx-SData_2-Unnamed_9
Genes (383): ABCC3 ABLIM3 ACP1 ACRBP ADAM32 ADAMTSL2 ADAMTSL3 ADRA1A AHNAK AHR AHSP AKAP19 AKIP1 AKR1E2 ALAS2 ALOX12 ANK1 ANKRD36B ANO6 ANP32B ANXA2 APP ARHGAP18 ARHGAP21 ARHGAP6 ASGR2 ASTN2 ATP10B ATP2C1 ATP5F1A ATP5F1C ATP5MC3 BANK1 BBOF1 BCAS4 BCL2L1 BEND2 BEX3 BLOC1S6 BLVRB BMPR1A C12orf57 C8orf34 CA1 CA2 CAMTA1 CAVIN2 CCDC169 CCDC88A CCL5 CCR2 CD151 CD163 CD300E CD36 CD52 CD74 CD9 CDC42BPA CDKN1A CFAP161 CFL2 CLEC11A CLEC1B CLU CMTM5 CNST COL24A1 COL9A1 COX6C COX7C COXFA4 CPT1C CPVL CST3 CTDSPL CTSA CTSB CTTN CYFIP1 CYP2B6 CYP46A1 DAB2 DCDC2 DDX51 DENND2A DHODH DMTN DNAAF10 DNAJC15 DNM3 DPH1 DPPA4 DPYSL2 DYNLL1 DYTN EGFL7 EIF2AK1 ELMOD1 ELOVL7 ENDOD1 ENKUR EREG ESAM ETFA EVC F13A1 F2R F2RL3 FAM241A FAXDC2 FBXO15 FBXO7 FCRL5 FECH FGD2 FHL2 FITM2 FLNA FNBP1L FRK GAS2L1 GASK1B GATA1 GCLC GDPD5 GFI1B GLIPR1L2 GMPR GNAZ GNB5 GNG11 GP1BA GP6 GP9 GPR75-ASB3 GPX1 GPX4 GRAP2 GSTO1 GSTP1 GUCY1A1 GUCY1B1 GYPA GYPB GYPC H1-3 H4C3 HBA1 HBA2 HBB HBD HBM HBQ1 HEATR1 HEMGN HLA-DMB HLA-DPA1 HLA-DPB1 HLA-DQA1 HLA-DRA HLA-DRB1 HLA-DRB5 HNRNPA1 HSP90B1 IFI27 IFI27L2 IFIT1B IFT22 IGFBP2 INTU IRF8 IRX3 ITGA2B ITGB1 ITGB3 ITGB5 KALRN KCNE4 KCNV1 KCTD12 KIF2A KIFAP3 KITLG KLF10 KNOP1 LAPTM4B LGALS1 LGALS3 LIMS1 LMAN1 LMNA LNX2 LPIN3 LPO LRP1 LTBP1 LYZ MAFB MAP1A MAP3K9 MAP4K5 MARVELD2 MCF2L MCUR1 MEIS1 MFAP3L MGLL MICOS13 MIMS2 MIPOL1 MISP3 MITF MMD MMRN1 MOB1B MPEG1 MPIG6B MRPL3 MRPL57 MS4A10 MS4A4A MSANTD1 MT-ATP6 MT-ATP8 MT-CO1 MT-CO2 MT-CO3 MT-CYB MT-ND1 MT-ND2 MT-ND3 MT-ND4 MT-ND4L MT-ND5 MT-ND6 MTSS1 MTURN MYCT1 MYL4 MYL9 MYLK MYORG MZB1 NAP1L1 NDUFA6 NDUFS5 NENF NET1 NEXN NIBAN2 NIBAN3 NLRC3 NRGN NRIP3 NTRK3 ODC1 OST4 PAGE2B PAICS PARP15 PARVB PDE5A PDLIM1 PDZK1IP1 PF4 PF4V1 PGRMC1 PIK3C2B PKHD1L1 PKIG PKM PLA2G12A PLCH1 PLOD2 PLXNB2 PNMA2 PNP POGLUT3 POU2AF1 PPBP PPDPF PPIA PPP1R14A PPT2 PRDX2 PRKAR1B PRKAR2B PROS1 PRXL2C PTCRA PTGS1 PTK2 PTMA PTPN18 RAB27B RAB30 RAB4A RAB6B RAP1B RASGRP3 RBFOX3 RBX1 RDH11 RFESD RGS10 RIPOR3 RNF115 RSU1 RUFY1 S100A10 SCART1 SCD5 SEC11C SELENBP1 SELP SERF2 SERPINH1 SH3BGRL2 SHROOM1 SLC25A39 SLC28A2 SLC35G1 SLC4A1 SMIM5 SMOX SNCA SOD1 SPARC SPMIP5 SSR4 SSX2IP STAB1 STAP2 STON2 STRADB TAL1 TENT5C TFPI THBS1 TMEM212 TMEM40 TMEM45A TMEM70 TMOD1 TMSB10 TMT1A TNFSF4 TOM1L1 TPH2 TPM1 TPM4 TRAPPC3L TREML1 TRIM10 TRIM45 TRIM58 TSC22D1 TSPAN33 TSPAN5 TUBB1 UBB UQCRH USHBP1 VAMP8 VCAN VCL WASF1 WASF3 WEE1 WNT9B XBP1 XIRP2 XKR5 XPNPEP1 XRCC2 YARS1 YBX1 YBX3 YWHAH ZFAND1 ZFP57 ZNF778

Column: 42003_2025_8407_MOESM3_ESM.xlsx-SData_3-Supplementary_Data_3_Correlations_between_changes_in_protein_levels_and_EM_scores
Genes (1454): ABHD14B ABL1 ACAA1 ACAN ACOX1 ACP5 ACP6 ACTA2 ACTN4 ACVRL1 ACY1 ADA ADA2 ADAM15 ADAM22 ADAM23 ADAM8 ADAMTS13 ADAMTS15 ADAMTS16 ADAMTS8 ADCYAP1R1 ADGRB3 ADGRE2 ADGRE5 ADGRG1 ADGRG2 ADH4 ADM AFP AGER AGR2 AGR3 AGRN AGRP AGXT AHCY AHSP AIF1 AIFM1 AK1 AKR1B1 AKR1C4 AKT1S1 AKT3 ALCAM ALDH1A1 ALDH3A1 ALPP AMBN AMBP AMFR AMIGO2 AMN AMY2A AMY2B ANG ANGPT1 ANGPT2 ANGPTL1 ANGPTL2 ANGPTL3 ANGPTL4 ANGPTL7 ANKRD54 ANPEP ANXA10 ANXA11 ANXA3 ANXA4 ANXA5 AOC1 AOC3 APBB1IP APEX1 APLP1 APOH APOM APP APRT AREG ARG1 ARHGAP1 ARHGAP25 ARHGEF12 ARID4B ARNT ARSA ARSB ART3 ARTN ASAH2 ASGR1 ATF2 ATG4A ATOX1 ATP5IF1 ATP5PO ATP6AP2 ATP6V1D ATP6V1F ATXN10 AXIN1 AXL AZU1 B4GALT1 B4GAT1 BACH1 BAG3 BAG6 BAIAP2 BAMBI BANK1 BAX BCAM BCAN BCR BGN BID BIN2 BIRC2 BLMH BLVRB BMP4 BMP6 BOC BPIFB1 BRK1 BSG BST1 BST2 BTC BTN2A1 BTN3A2 C19orf12 C1QA C1QTNF1 C2 C2CD2L C4BPB CA1 CA11 CA12 CA13 CA14 CA2 CA3 CA4 CA5A CA6 CA9 CALB1 CALB2 CALCA CALCOCO1 CAMKK1 CANT1 CAPG CARHSP1 CASP1 CASP10 CASP2 CASP3 CASP8 CBLN4 CC2D1A CCDC80 CCL11 CCL13 CCL14 CCL15 CCL16 CCL17 CCL18 CCL19 CCL2 CCL20 CCL21 CCL22 CCL23 CCL24 CCL25 CCL26 CCL27 CCL28 CCL3 CCL4 CCL5 CCL7 CCL8 CCN1 CCN2 CCN4 CCN5 CCS CCT5 CD109 CD14 CD160 CD163 CD164 CD177 CD1C CD200 CD200R1 CD207 CD209 CD22 CD244 CD27 CD274 CD276 CD28 CD2AP CD300C CD300E CD300LF CD300LG CD302 CD33 CD34 CD38 CD4 CD40 CD40LG CD46 CD48 CD5 CD55 CD58 CD59 CD6 CD63 CD69 CD70 CD74 CD79B CD83 CD84 CD8A CD93 CD99 CD99L2 CDC27 CDC37 CDCP1 CDH1 CDH15 CDH17 CDH2 CDH3 CDH5 CDH6 CDHR1 CDHR2 CDHR5 CDKN1A CDKN2D CDNF CDON CEACAM1 CEACAM21 CEACAM3 CEACAM5 CEACAM8 CEBPB CELA3A CEP164 CEP20 CEP43 CEP85 CERT1 CES1 CES2 CES3 CETN2 CFC1 CGA CGREF1 CHAC2 CHEK2 CHGB CHI3L1 CHIT1 CHL1 CHMP1A CHRDL1 CHRDL2 CIAPIN1 CKAP4 CKMT1B CLC CLEC10A CLEC11A CLEC14A CLEC1A CLEC1B CLEC4A CLEC4C CLEC4D CLEC4G CLEC5A CLEC6A CLEC7A CLIP2 CLMP CLPP CLPS CLSPN CLSTN1 CLSTN2 CLTA CLUL1 CNDP1 CNPY2 CNPY4 CNST CNTN1 CNTN2 CNTN3 CNTN4 CNTN5 CNTNAP2 COL18A1 COL1A1 COL4A1 COL6A3 COL9A1 COLEC12 COMP COMT COPE CORO1A COX5B CPA1 CPA2 CPB1 CPE CPM CPPED1 CPVL CPXM1 CR2 CRACR2A CRADD CREG1 CRELD2 CRH CRHBP CRHR1 CRIM1 CRIP2 CRIPTO CRISP2 CRKL CRLF1 CRNN CRTAC1 CRTAM CRX CSF1 CSF2RA CSF3 CST3 CST5 CST6 CST7 CSTB CTF1 CTRB1 CTRC CTSB CTSC CTSD CTSF CTSH CTSL CTSO CTSS CTSV CTSZ CX3CL1 CXADR CXCL1 CXCL10 CXCL11 CXCL12 CXCL13 CXCL14 CXCL16 CXCL17 CXCL3 CXCL5 CXCL6 CXCL8 CXCL9 DAB2 DAG1 DAPP1 DARS1 DBI DBNL DCBLD2 DCN DCTN1 DCTN2 DCTN6 DCTPP1 DCXR DDAH1 DDC DDR1 DECR1 DEFA1 DEFB4A DFFA DGKZ DIABLO DKK1 DKK3 DKK4 DKKL1 DLK1 DLL1 DNAJA2 DNAJB1 DNAJB8 DNER DNMBP DNPH1 DOK2 DPEP1 DPEP2 DPP10 DPP4 DPP6 DPP7 DPT DPY30 DRAXIN DRG2 DSC2 DSG2 DSG3 DSG4 DTX3 DUOX2 DUSP3 EBAG9 EBI3 ECE1 EDA2R EDAR EDIL3 EFEMP1 EFNA1 EFNA4 EGF EGFL7 EGFR EGLN1 EIF4B EIF4EBP1 EIF4G1 EIF5A ELOA ENAH ENG ENO1 ENO2 ENPP2 ENPP5 ENPP7 ENTPD2 ENTPD5 ENTPD6 EPCAM EPHA1 EPHA10 EPHA2 EPHB4 EPHB6 EPHX2 EPO EPS8L2 ERBB2 ERBB3 ERBB4 ERBIN EREG ERP44 ESAM ESM1 EZR F11R F2R F3 F7 F9 FABP1 FABP2 FABP4 FABP5 FABP6 FABP9 FADD FAM3B FAM3C FAP FAS FASLG FBP1 FCAR FCER2 FCGR2A FCGR2B FCGR3B FCN2 FCRL1 FCRL2 FCRL3 FCRL5 FCRL6 FCRLB FEN1 FES FETUB FGF19 FGF2 FGF21 FGF23 FGF5 FGFBP1 FGFR2 FGR FHIT FIS1 FKBP1B FKBP4 FKBP5 FKBP7 FLI1 FLRT2 FLT1 FLT3 FLT3LG FLT4 FMNL1 FMR1 FOLR1 FOLR2 FOLR3 FOSB FOXO1 FOXO3 FRZB FST FSTL3 FUCA1 FURIN FUS FUT3 FUT8 FXN FXYD5 FYB1 GAL GALNT10 GALNT2 GALNT3 GALNT7 GAS6 GBP2 GBP4 GCG GCNT1 GDF15 GDF2 GDNF GFAP GFER GFOD2 GFRA1 GFRA2 GFRA3 GGA1 GGH GGT1 GGT5 GH1 GH2 GHRHR GHRL GKN1 GLB1 GLO1 GLOD4 GLRX GLT8D2 GMPR GNE GNLY GOLM2 GOPC GP1BA GP2 GP6 GPA33 GPC1 GPC5 GPKOW GPNMB GPR37 GRAP2 GRK5 GRN GRPEL1 GSAP GSTA1 GSTA3 GSTP1 GUCA2A GUSB GYS1 GZMA GZMB GZMH HAGH HAO1 HARS1 HAVCR1 HAVCR2 HBEGF HBQ1 HCLS1 HDGF HEBP1 HEXIM1 HGF HGS HK2 HLA-DRA HLA-E HMBS HMOX1 HMOX2 HNMT HNRNPK HPCAL1 HPGDS HS3ST3B1 HS6ST1 HSD11B1 HSP90B1 HSPA1A HSPB1 HSPB6 HSPG2 HTRA2 HYAL1 HYOU1 ICA1 ICAM1 ICAM2 ICAM3 ICAM4 ICAM5 ICOSLG IDI2 IDS IDUA IFNG IFNGR1 IFNGR2 IFNL1 IFNLR1 IGF1R IGF2R IGFBP1 IGFBP2 IGFBP3 IGFBP4 IGFBP6 IGFBP7 IGFBPL1 IGSF3 IGSF8 IKBKG IKZF2 IL10 IL10RA IL10RB IL11 IL12A IL12B IL12RB1 IL13 IL13RA1 IL15 IL15RA IL16 IL17A IL17C IL17D IL17F IL17RA IL17RB IL18 IL18BP IL18R1 IL18RAP IL19 IL1A IL1B IL1R1 IL1R2 IL1RAP IL1RN IL2 IL20 IL20RA IL22RA1 IL24 IL2RA IL2RB IL32 IL33 IL33R IL34 IL36R IL3RA IL4 IL4R IL5 IL5RA IL6 IL6R IL6ST IL7 IL7R ILKAP IMPA1 ING1 INHBC INPP1 INPPL1 IPCEF1 IQGAP2 IRAG2 IRAK1 IRAK4 ISLR2 ISM1 ITGA11 ITGA5 ITGA6 ITGAM ITGAV ITGB1 ITGB1BP1 ITGB1BP2 ITGB2 ITGB5 ITGB6 ITGB7 ITIH3 ITM2A IVD JAM2 JCHAIN JUN KAZALD1 KCNIP4 KDR KEL KIFBP KIR2DL3 KIR3DL1 KIRREL2 KIT KITLG KLB KLK1 KLK10 KLK11 KLK12 KLK13 KLK14 KLK4 KLK6 KLK8 KLRB1 KLRD1 KRT14 KRT18 KRT19 KRT5 KYAT1 KYNU L1CAM LACTB2 LAG3 LAIR1 LAIR2 LAMA4 LAMP2 LAMP3 LAP3 LAT LAT2 LAYN LBP LBR LCN2 LDLR LEFTY2 LEP LEPR LGALS1 LGALS3 LGALS4 LGALS7B LGALS8 LGALS9 LGMN LHB LHPP LIF LIFR LILRA2 LILRA5 LILRB1 LILRB2 LILRB4 LILRB5 LPCAT2 LPL LPO LRIG1 LRP1 LRP11 LRPAP1 LRRC25 LRRN1 LSM1 LSP1 LTA LTA4H LTBP2 LTBP3 LTBR LTO1 LXN LY6D LY75 LY9 LY96 LYAR LYN LYPD1 LYPD3 LYPD8 MAD1L1 MAEA MAGED1 MANF MANSC1 MAP2K6 MAP3K5 MAP4K5 MAPK9 MAPT MARCO MASP1 MATN2 MATN3 MAVS MAX MB MCAM MCFD2 MDGA1 MDK MED18 MEGF10 MEGF9 MEP1B MEPE MERTK MESD MET METAP1 METAP1D METAP2 MFAP3 MFAP5 MFGE8 MGLL MGMT MICB MIF MILR1 MITD1 MLN MME MMP1 MMP10 MMP12 MMP13 MMP3 MMP7 MMP8 MMP9 MNDA MOG MPHOSPH8 MPI MPIG6B MPO MRPL46 MSLN MSMB MSR1 MSRA MSTN MTPN MUC13 MUC16 MVK MYO9B MYOC MZB1 MZT1 NAAA NADK NAMPT NBL1 NBN NCAM1 NCAM2 NCAN NCF2 NCK2 NCLN NCR1 NCS1 NDRG1 NDUFS6 NECTIN2 NECTIN4 NEFL NELL1 NELL2 NFASC NFATC1 NFATC3 NFKBIE NGF NID1 NID2 NINJ1 NME3 NMNAT1 NOMO1 NOS1 NOS3 NOTCH1 NOTCH3 NPDC1 NPM1 NPPB NPPC NPTN NPTX1 NPTXR NPY NRCAM NRP1 NRP2 NRTN NSFL1C NT5C3A NT5E NTF3 NTF4 NTRK2 NTRK3 NUB1 NUCB2 NUDC NUDT2 NUDT5 NXPH1 OBP2B ODAM OGFR OGN OLR1 OMD OMG OPTC OSCAR OSM OSMR OXT P4HB PADI2 PADI4 PAEP PAG1 PAK4 PAM PAMR1 PAPPA PARK7 PARP1 PBLD PCDH1 PCDH17 PCOLCE PCSK9 PDCD1 PDCD1LG2 PDCD5 PDCD6 PDGFA PDGFB PDGFC PDGFRA PDGFRB PDLIM7 PDP1 PEAR1 PEBP1 PECAM1 PFDN2 PFKFB2 PGF PGLYRP1 PHOSPHO1 PI3 PIGR PIK3AP1 PIK3IP1 PILRA PILRB PKLR PLA2G10 PLA2G15 PLA2G1B PLA2G2A PLA2G4A PLA2G7 PLAT PLAU PLAUR PLIN1 PLIN3 PLPBP PLTP PLXDC1 PLXNA4 PLXNB2 PLXNB3 PM20D1 PMVK PNLIPRP2 PNPT1 PODXL PODXL2 POLR2F PON2 PON3 PPCDC PPIB PPM1A PPME1 PPP1R12A PPP1R2 PPP1R9B PPP3R1 PPY PQBP1 PRCP PRDX1 PRDX3 PRDX5 PRDX6 PREB PRELP PRKAB1 PRKAR1A PRKCQ PRKRA PRL PROC PROK1 PRSS2 PRSS27 PRSS8 PRTFDC1 PRTG PRTN3 PSG1 PSIP1 PSMA1 PSMD9 PSME1 PSME2 PSMG3 PSPN PSRC1 PTEN PTGDS PTGES3L-AARSD1 PTH1R PTK7 PTN PTPN1 PTPN6 PTPRF PTPRM PTPRN2 PTPRS PTS PTX3 PVALB PVR PXN QDPR QPCT RAB37 RAB6A RAB6B RABEPK RABGAP1L RAD23B RANGAP1 RARRES1 RARRES2 RASA1 RASSF2 RBKS RBP2 RBP5 RCOR1 REG1A REG1B REG3A REG4 RELT REN RET RETN RGMA RGMB RGS8 RHOC RIGI RILP RNASE3 RNASET2 RNF41 ROBO1 ROBO2 ROR1 RP2 RRM2 RRM2B RSPO1 RSPO3 RTBDN RTN4R RUVBL1 RWDD1 S100A11 S100A12 S100A16 S100A4 S100P SAMD9L SCAMP3 SCARA5 SCARB1 SCARB2 SCARF1 SCARF2 SCG2 SCG3 SCGB1A1 SCGB3A2 SCGN SCLY SCP2 SCRN1 SDC1 SDC4 SELE SELP SELPLG SEMA3F SEMA4C SEMA4D SEMA7A SERPINA11 SERPINA12 SERPINA9 SERPINB1 SERPINB5 SERPINB6 SERPINB8 SERPINB9 SERPINE1 SESTD1 SETMAR SEZ6L SEZ6L2 SF3B4 SFRP1 SFTPA1 SFTPA2 SFTPD SH2B3 SH2D1A SHMT1 SIAE SIGLEC1 SIGLEC10 SIGLEC15 SIGLEC5 SIGLEC6 SIGLEC7 SIGLEC9 SIRPA SIRPB1 SIRT2 SIRT5 SIT1 SKAP1 SKAP2 SLAMF1 SLAMF6 SLAMF7 SLAMF8 SLC16A1 SLC27A4 SLC39A14 SLC39A5 SLIT2 SLITRK2 SLITRK6 SMAD1 SMAD5 SMARCA2 SMOC1 SMOC2 SMPD1 SMPDL3A SNAP23 SNAP29 SNCG SNX9 SOD1 SOD2 SORCS2 SORD SORT1 SOST SPARC SPARCL1 SPINK1 SPINK4 SPINK5 SPINK6 SPINT1 SPINT2 SPOCK1 SPON1 SPON2 SPP1 SPRY2 SRC SRP14 SRPK2 SSB SSC4D SSC5D ST3GAL1 ST6GAL1 STAMBP STAT5B STC1 STC2 STIP1 STK11 STK24 STK4 STX16 STX4 STX6 STX8 STXBP3 SUGT1 SULT1A1 SULT2A1 SUMF2 SUSD1 SUSD2 TACC3 TACSTD2 TAFA5 TANK TARBP2 TBC1D17 TBC1D23 TBC1D5 TBCB TBCC TBL1X TCL1A TCL1B TCN2 TDRKH TEK TFF1 TFF2 TFF3 TFPI TFPI2 TFRC TGFA TGFBI TGFBR2 TGFBR3 TGM2 THBD THBS2 THBS4 THOP1 THPO THY1 TIA1 TIE1 TIGAR TIMD4 TIMP1 TIMP3 TIMP4 TINAGL1 TJAP1 TLR3 TMPRSS15 TMPRSS5 TMSB10 TNC TNF TNFAIP8 TNFRSF10A TNFRSF10B TNFRSF10C TNFRSF11A TNFRSF11B TNFRSF12A TNFRSF13B TNFRSF13C TNFRSF14 TNFRSF19 TNFRSF1A TNFRSF1B TNFRSF21 TNFRSF4 TNFRSF6B TNFRSF8 TNFRSF9 TNFSF10 TNFSF11 TNFSF12 TNFSF13 TNFSF13B TNFSF14 TNNI3 TNR TNXB TP53 TP53INP1 TPMT TPP1 TPPP3 TPSAB1 TPT1 TRAF2 TREM2 TREML2 TRIAP1 TRIM21 TRIM5 TSHB TSLP TSPAN1 TST TXLNA TXNDC15 TXNDC5 TXNRD1 TYMP TYRO3 UBAC1 ULBP2 UMOD USO1 USP8 UXS1 VAMP5 VASH1 VASN VAT1 VCAM1 VCAN VEGFA VEGFC VEGFD VIM VMO1 VNN2 VPS37A VPS53 VSIG4 VSIR VSTM1 VSTM2L VTA1 VTCN1 VWA1 VWC2 VWF WARS1 WAS WASF1 WASF3 WFDC12 WFDC2 WFIKKN1 WFIKKN2 WIF1 WNT9A WWP2 XCL1 XG XPNPEP2 XRCC4 YES1 YTHDF3 ZBTB16 ZBTB17
